Paper: PMC11146590
Gene lists read by software from the paper's tables and supplementary files (Rummagene). Names were converted to human gene symbols, whatever the organism studied; row order is not kept.

Column: Supplemental_Table_S1.xlsx-MutundifvsParundif_pa0_001-Unnamed_5
Genes (1136): STYXL2, SACK1H, OPRL1, SPINT2, PTGR1, CFAP57, PCDHGB5, GM2A, KY, CRMP1, SAXO1, GAP43, SFI1, PNMA5, OTOG, HORMAD1, ACTN2, SLC16A5, PARVB, TMEM92, KBTBD12, PLCXD1, DCLK2, DLL1, PTPN22, AOX1, DAZL, FOXD1, SMYD1, TMEM151B, SIMC1, FCGRT, NUDT12, CPXM2, PRSS16, LOC728392, RNF212B, C5, ADH4, IRAG2, TTN, CABP7, VASH2, B4GALNT4, BASP1, PAX2, DNAH12, PDCD4, SLC9A5, PDHA2, GABRB2, CLDN3, NUDT7, DTX3, KIFC3, SLC22A23, DMRT1, KCNIP3, FRMPD1, ZBTB16, MAOA, LIN28A, LAG3, NLRP3, PDE3B, TNFRSF19, NRP2, MAP7D3, ACOT11, ADAMTS14, RAB26, STC1, PCDHGA9, WNT5B, TTLL3, CCDC3, ITGB3, TGM3, SLC49A4, TEX55, PTX3, JPH3, TUBB4A, LMO7, REC114, SLC1A3, EMP1, BLNK, SGCE, ADGRA2, STAC2, PEG10, SP5, GLB1L2, PTPN20, BAHCC1, KLK10, SNX31, LSR, L3HYPDH, LRTM2, DMRT3, BMP2K, TMEM44, CFP, NXPH3, MAPKAPK3, ZBP1, TSPAN6, ACE, PRRG1, ARSA, RTN4RL1, ARHGEF33, SLCO5A1, ACSF2, STAB2, MISP, CA13, ATF7IP2, TMEM59L, CNGA3, KCNK12, TKTL2, RAB17, NEU1, LRRC31, ALOX12B, TRIM2, SIAH2, DUSP22, SLC13A2, BCL6, GDF15, ETV4, GFPT2, PTGS1, SCP2, MOK, KLC3, PTGR3, ADAMTSL1, LRP2, TMPRSS11D, TREML2, CAMK2D, GADD45G, SLC52A3, BMAL2, ARHGAP44, FBLN1, NUPR1, LAPTM5, PREX2, FES, ERC2, ADGRG1, MGP, RASGEF1C, ITPKA, BSN, PLXNB1, ZNF700, ARSI, FKBP6, SETMAR, ATP8A1, PCDHGA2, APOM, ZNF287, KCNK6, SFRP5, WDFY4, CEACAM1, NHSL2, TTC39A, CCDC8, LY6G6F, RASGRP1, CASTOR1, CAPN9, SVOP, CELSR3, HTR5A, MEGF11, ACP7, CBLC, SLC67A1, SLC43A3, ATP11A, TNFSF9, KLF4, GBP6, ITGA9, GNG2, DPPA3, DNMT3A, RNF43, ADORA2B, GPAT2, EOGT, CIROP, ACOXL, EIF4G3, TCERG1L, LPL, CFAP206, ZNF268, DNAJB13, CISH, RASA4, TMEM132D, KCND3, SPRED1, CLU, RNF213, FLT3LG, FOLR2, SLC35G1, KRT17, SFN, ATP6V0E2, TIFAB, ADM, PDE4C, ASB9, POPDC3, ABCC2, ADGRG5, KIAA1549L, BMP4, PCDHGA11, NELL2, PGAP6, SCN3A, ADAMTSL5, MROH6, CRACD, PLEKHA4, A2M, LFNG, CCDC141, NAALAD2, STK33, SLC30A2, CDKL4, MEIS3, FBLIM1, STAMBP, DGKA, PLPPR2, STXBP5L, IGF2, CWH43, LRRN4, APH1B, CFAP144, ZKSCAN2, GAS7, JADE2, FAM111A, MIPOL1, MS4A10, WIPF3, AMPH, PDP2, MYH10, FBP2, FAM171B, MMP25, TBXT, B3GLCT, NLRP4, CELA2A, MLXIPL, ADAMTS10, TGM1, TH, PDGFRL, LAX1, EVC2, SERPINA3, FUOM, CD109, SERPINB6, CRYGD, FOLR1, TCEA3, ITPR2, CDH2, SDR9C7, FGF3, KLB, NT5E, PGPEP1L, USP18, ROR1, PHLDA2, MEGF6, CDK5R2, MYH7B, CD38, USP9Y, CACHD1, DAPK1, TRPM2, SLFN13, C14orf132, LDHD, GRIN2A, ZNF248, BCL6B, CACNB4, PRRC1, MTMR11, GRID2, BAIAP2L1, SERTAD2, SOX30, HECW2, KLHL15, STING1, NOD2, LST1, CDC42EP5, VAT1L, MEAK7, SFRP1, RYR3, EYA1, NEXMIF, BDH2, NWD1, CD180, DMRTC1B, GEMIN4, SIX1, FAM181B, ATG14, ZEB1, TEX19, IFIH1, NEB, RCSD1, WDR97, MAPK4, SLC66A2, LAMA1, SYTL1, DPYS, KLHL13, ELAVL3, SEL1L3, DCDC2, VEPH1, FGD1, PECAM1, USP26, TEX13B, ZC3H12A, CADPS, CAMK2A, AARD, DACT2, PLIN5, SMAGP, SORD, C6orf132, PHF6, TTLL10, PLVAP, GALNT3, ARMH4, IGSF11, NHLRC1, MAPK11, RUNX1, WAS, PELI3, RASL10A, SLC36A2, HESX1, BCORL1, GATM, CXCR4, LCP1, HORMAD2, CD3G, FST, DTX1, PAPOLB, TMEM266, GLDC, ALDH3A1, OSBPL6, FOXA3, MPIG6B, LAMA4, DNMT3B, SLC4A8, MASP2, SPIC, CTCFL, DENND1C, FNDC1, FAM13C, TFR2, TNNI3, STN1, PDE9A, CALCOCO2, DNAH1, TRPM1, ADCYAP1R1, ARHGEF5, PITX2, GSTA3, ITGB4, CTNND2, DOCK2, FUT2, MMRN2, STRA8, SPSB4, FBXO27, SORCS2, ART5, HCN3, PDGFC, SEMA6A, ID1, TLCD3B, VCAM1, GPD1L, VSIG2, CCT6B, DUSP4, PTCHD3, STEAP3, NLRX1, SMTNL1, HOXA5, MOB3C, CHRNA9, ADAP2, LCK, ZNF853, SEMA3B, SCN8A, VAV1, CD80, MPC1, FERMT3, EFHB, PSD4, MYH13, OLFM1, IFIT2, NAGK, CSRNP3, LRRC61, EXOC3L1, HMX2, SLFN12L, CEP112, EXTL2, PCDHGA8, RAMP2, GLRX, UCP2, TRH, FANK1, TXNIP, TEX15, HRK, R3HDML, CRB3, CASP6, DPEP3, KYAT3, CHIT1, PCDHGA7, KIAA1755, PDYN, PSMB10, PTPRJ, TNFRSF13B, TBKBP1, KCNK4, PRR19, PRX, NLRP12, PLA2R1, KLHL3, GAD1, BMP8A, MAFA, KCNN1, EVC, TMEM88, HPN, TPD52L1, KRT13, COL6A5, GAL3ST1, SYNPO2L, SP9, ZNF25, PDE8A, NEIL2, PRDM14, FAM174B, ARL2BP, ASPNAT, TNNT2, NSG2, HS3ST1, EFHC2, PTPN13, S100A13, SOX1, GALNT16, HSH2D, ACMSD, DKK1, NEFM, HERPUD1, HIF3A, NTF4, PRMT2, SLC5A1, C2orf72, RRAGD, CCDC7, MYH7, TSPAN12, CEMIP, HID1, XPNPEP2, PPWD1, LIPH, FGF11, FGF10, MAP3K5, SV2A, SMOC1, PDE4D, CAMKV, TMEM108, SLIT3, MOGAT2, SCN2B, MED12L, OR2AK2, MYPN, PKD1L2, RFLNB, ANKRD33B, DRC8, KLF12, C1QL1, C6orf15, ARHGDIB, NOL4L, APBA2, UPP1, PRXL2C, LRRN1, UNC13A, COL8A2, KNDC1, RASGRP2, TTPA, DYNC1I1, BID, MARVELD3, CYBB, CHADL, CAVIN1, SPN, TRIM56, AKR1E2, ZDHHC23, NOCT, CPVL, SHF, RIGI, MAP7D2, AURKC, EPHA1, ATP2A3, MYH3, PPP1R1A, CSF1R, ANKRD44, MSLN, TRMT1L, ARHGEF10, SOX3, ANKRD45, BMERB1, SELENOP, UGP2, SMARCD3, SLCO2B1, RHOU, MAGI2, CTXND2, KCNK16, ENDOG, NKX6-3, SCARF1, RAB11FIP4, KRT8, RERG, ATP1A2, ABCA13, SERPINB1, NEFL, PTPRK, CD300A, TRPA1, IGF2BP2, ZNF316, HNF1B, HAS2, CHKA, GSTP1, NCKAP5L, OTUB2, PKHD1, COLGALT2, PCOLCE2, TTL, RHBDL2, RNF128, CCDC166, FOXN1, ESRP1, CCNJL, CLDN5, SYTL3, A4GALT, SFRP4, NUP62CL, SLC4A3, SMIM19, CYRIA, PLAC8, RFTN1, ELMO3, SEC14L5, CEACAM20, CARD11, PRKAR2B, ASB16, EEF2K, PCDHGB2, AHNAK2, ABLIM1, NPTXR, FLYWCH2, AASS, AQP9, APLN, SMC1B, C10orf71, MEF2B, GC, PCLO, PDK1, CLEC10A, ATP2B4, AIM2, C1orf54, ARHGAP45, TCAF2, H2BC9, CIDEA, LEPROTL1, C17orf58, GADD45A, ST8SIA2, SSTR5, KCNJ12, SPATA33, CALB2, SHE, ENO2, CCNO, FBXO48, FGR, SMTNL2, CYLD, ABO, STAP2, HAND1, MFN1, SLC4A10, USP51, ABCA8, FGD5, GALNT12, FBXO47, COL9A2, PRKCG, EDN1, ADAM23, TENT5C, SLAMF6, PRPH, PLEKHM3, TLL1, MYCL, TCF19, KDM5D, CBR3, ACCSL, TCFL5, CDC42EP3, GREB1, NGEF, MAL2, SDR39U1, ABCC8, RTL6, DOCK3, USP3, P2RY2, CASKIN1, GABRB3, ARHGEF16, CITED4, CABP4, SPRY4, LAT2, HSF4, MARVELD1, SLC22A5, DSCAML1, CD6, TMC7, PLCD4, HMGCLL1, MEX3B, PM20D2, TPRKB, SALL3, PCOLCE, GPR50, SIGIRR, ASZ1, SEPTIN4, HDAC10, AK7, CCDC172, ANPEP, RNASE4, CASR, POU2F3, TAFA5, GRID2IP, RNF130, PWWP2B, KATNAL2, IFI30, TLCD4, FAM186A, DRC11, SLC38A5, SCN2A, NUMBL, SOAT2, TNFRSF13C, CPNE5, PIANP, HMGN5, ADHFE1, CIART, FLVCR2, MORC1, CRIP1, SMARCA1, LGALSL, MAB21L3, EEPD1, OBSCN, PKP3, CYBA, ELOVL7, ROM1, MFAP4, CIITA, PCDHGA4, C11orf16, C9orf50, PRSS35, ZNF22, TRNP1, RAB39A, CCDC102A, DNAH10, MET, FLT4, TUBA3E, LRRN2, CR1L, LAMA3, HEXB, IL27RA, MCAM, MYOM2, DLGAP3, PARP3, SLC25A48, C22orf15, KANK4, PPP1R9B, LIMA1, HHIP, RFX4, CALCA, HLA-DMB, LY6G6D, TEX2, RCBTB2, PKD2L1, RNF13, PARP14, PCDHGA10, BDNF, NLRP9, PPP1R18, PRRT3, SOX8, OSR2, CLDN4, CILP, RAPGEFL1, ATP8B3, ZNF428, ANG, TBX21, CA4, PLEKHG1, GRB7, DNAJC5G, TTC39C, ITGA7, SLC1A1, ODAD4, ARK2C, NPC1L1, ASPA, ADCY5, EFCAB6, CES1, SYK, ARHGEF3, FIGNL2, LTBP4, GPRC5C, SLC27A2, MFSD6, SAMD9L, CITED1, LAMC2, SHISA7, ADAMTS6, SLC51A, SLC6A1, DOCK10, SHISA8, NID1, TDRD1, SH3BGRL, PHYHIP, RBM44, NTM, SGPP2, NKX6-2, TMEM80, KNG1, CRYBG3, LTK, RAB38, OSM, CFAP45, CDH4, FAH, ADAM19, GNG3, TKTL1, SEMA7A, IGFBP5, SNAI3, GLIS3, MBNL3, FAT2, HEBP1, CLIC1, RADIL, SCUBE3, PCDHGB4, PLEKHA6, ARL6IP5, SARM1, ENOX1, ADCY2, GLI2, LTB, FAM151A, DOCK4, SULT4A1, TAPBP, ZBTB10, GPR20, PON2, ARRDC3, NR2C1, DIO3, TF, EPHX2, CCNA1, NXF3, CYP4F22, ITPKB, SLC16A14, TBC1D9, DPYSL4, PPP2R3A, OPTN, BTLA, LRRC59, DCC, DRC7, POM121L2, ADGRL3, JAK3, BRSK2, ALDH1A2, TBX4, PLCE1, NUP210L, GAMT, EDA, ZMAT5, CRYM, OLFML1, GPRC5A, TBX2, PCDHGB1, F2RL1, KLK11, ZHX2, ITPK1, MYOM3, MOXD1, MCF2L, RNF144B, DAB1, EIF4E1B, EVI5L, GRIK4, TRIM36, USP44, PREP, NELL1, INSM1, IL6, SLC6A13, ARPIN, GREB1L, CLDN7, TBC1D2, LHB, FRAT1, GCA, TM6SF1, HP, ACOT1, LYPD6, APELA, MANBA, HNF4A, GPR137B, SLC39A14, AGPAT4, PAMR1, CPSF4L, LAPTM4B, IFI44, MRAS, SPTBN2, TMPRSS12, NOVA2, CRYBG2, PYGO1, BOLL, SYDE1, CLXN, EGR1, PROB1, KCNG1, GPR19, TMEM200B, THPO, BGLAP, NEUROG1, PADI2, MATN3, CDHR1, SRRM3, GPAT3, DDR2, FRS3, OOEP, CDKN1B, EPHB3, ANKRD13B, GPR135, HMGA2, PDPN, NRROS, ECE1, CDX2, CADPS2, FAM131B, CNTNAP2, COL23A1, ZMAT4, PCDHGB6, RAB3B, TEX101, CORO1A, CCKBR, LRRN4CL, ANK3, TRIM66, C2CD5, LPIN3, KCNA5, TTLL13, GRHL2, ACLY, MPV17L, FOXP1, IL3RA, RHBDL3, DPP4, MPL, CFAP43, PCDHGB7, CNP, BRDT, HSPA2, DNAJB6, ZYX, GLP1R, RGMA, PROCA1, FGF19, AP1M2, FAM20C, RHPN2, PRPSAP2, LTBR, GNAO1, SP110, KCNF1, TIE1, SLC26A9, CYYR1, CRPPA, CCDC142, KSR1, STC2, C1S, CFLAR, TGFB1, TMEM41B, LPAR1, RPL10L, SNAP91, FCGR2A, SESN1, KLF15, CELF4, NHS, PMEPA1, MYBPC1, REEP2, PCDHGA5, MEP1B, PADI3, TMC5, LRRC46, PCDHGA3, RASSF4, TAPBPL, PKNOX2, HOXA7, PLB1, ADAMTS9, DDAH1, CDHR2, KHDC3L, CA7, WT1, NECTIN3, OLIG2, VRTN, FOXN4, DQX1, GPLD1, TNNI1, COMMD3, LIX1, ECHDC2, HOXD13, PTPRD, FAM43B, TRIM67, NALCN, MMP3, NHERF2, TMEM179, EZHIP, DUSP6, CHRD, TTLL6, ABAT, PLA2G5, PERP, ZNF112, PLAUR

Column: Supplemental_Table_S1.xlsx-MutRAvsParRA_pa0_001-Unnamed_5
Genes (706): GNG8, SEC16B, CFAP43, PPM1K, EDDM13, TRABD2B, SLC10A6, MC5R, HOXA2, ARHGDIB, IRGM, SPP1, FKBP6, TCHH, FGGY, MMD, R3HDML, RGS9BP, IQCF1, SEPTIN1, COL23A1, PIPOX, FRRS1, PRR18, CRMP1, TLL1, PTPRD, WFDC13, SCD, SLC16A14, UBASH3A, SMIM10L1, PKD2L1, SMC1B, DNAH9, BOLA1, OVGP1, PIRT, ISOC2, FFAR2, CLDN9, RDM1, TSPAN1, ABHD15, ZMAT1, ACSS3, OCIAD2, ARMH1, MRM1, MAGOHB, LGALS3BP, POF1B, NODAL, ATP2C2, NFKBID, SERPINF1, KRT15, WNT5B, TSPAN18, KRT18, DMRTC1B, ACOT1, HTR5A, FNDC1, SLCO4C1, CCDC150, DNAH14, LEFTY2, ACSF2, SLC43A3, PDE4C, VSTM2B, POU5F1, NLRP9, GALNT17, EPHA2, NR5A2, ARG1, NKX6-3, C20orf204, CDX1, RXRG, UBE2L6, HOXA11, KCNJ15, HDC, DRD3, UNC13A, ZFP57, OXLD1, WNT9A, TNFRSF8, KCNN1, SP100, CAPG, C5orf15, TACR3, PCED1B, PRMT8, CCDC141, FZD2, SMOC1, MPZL2, HOXA6, ADGRE5, GPR19, PSTPIP2, NRGN, DUOX2, NOCT, CASTOR1, CASQ1, LIMCH1, RNF135, ALCAM, ASAH1, PLXNA2, GSTO1, CD300LF, ROBO2, ITIH5, ADGRG1, HOXA10, CHI3L1, EPHA3, ARHGAP8, KLF15, SPZ1, CERKL, STARD10, CXCL10, JARID2, TGFB1, DEMA1, EXOC3L1, TBX21, TRIML2, RGS4, ILDR1, RERG, PRR19, STEAP4, LRTOMT, NDNF, CCDC172, NTN1, ARL4D, PRRG1, BHMT, SLC34A2, GAL3ST2, IFI35, MYH10, RASGEF1C, AQP3, COCH, GDF3, DLX5, GLP2R, ADAMTSL1, MYCBPAP, SHISA6, HNF4A, NEFM, SDCBP2, CDC42EP1, CUBN, PPEF2, CA8, WNT3A, GRIK3, NEB, TRIML1, SLC2A9, TTBK1, PRNP, TMEM125, ETV5, CXCR4, NKX1-2, PDE9A, ST3GAL1, SPRY4, UPK3B, IQSEC3, CD37, CSPG4, AKR1E2, FLT4, CYP2J2, KIRREL3, CADM2, NPHS1, BGLAP, TMEM45A, OLFML1, EREG, TIE1, HOXC10, TPO, NXF3, NPR3, SLC25A20, SOX1, FADS2, MKRN1, EYA1, KYNU, FRK, PTAFR, C8orf34, EZHIP, WT1, LYRM9, SLC4A1, SLFN12L, ARHGAP36, IRAG2, LY6G6D, PDYN, ZNF268, MAPK4, LOXHD1, EPAS1, HELZ2, COLGALT2, CD300A, GSR, NFATC2IP, NOS2, RPP25, RASSF4, DRC7, FBN2, P2RY1, P2RX7, SLC13A4, NGFR, PRDM14, NEURL3, POPDC3, SPOCK3, IFITM1, KNG1, TKTL1, CLIC5, MMP13, PIGZ, PRKG1, KCNS1, TNNT3, RBP7, SOX18, SLC13A3, ZNF560, RHPN2, SLC14A2, PLAUR, GABRG3, SLC25A48, PHF11, LRATD1, SEMA6A, TRH, GSTP1, ACCSL, MCM2, HLA-A, FHAD1, ZIC3, SACK1C, EPHA1, PCDHGB7, SCNN1A, MYL9, VWF, CCT6B, PYGM, GCNT3, PLXNA4, KIAA1549L, TRPV4, SMIM36, GPX3, ADAMTS5, C1QL1, CXCL12, SLC24A3, CRELD1, UPK1B, OSR2, UNC45B, SLC7A8, IL3RA, GFRA3, NEK10, SHPK, CDHR2, CLEC10A, ADAD2, ZNF700, MAGEE2, USP26, POU2F3, FAM174B, DNAJB13, CRYGC, SLC6A1, TH, LAPTM5, SLC6A13, DYNC1I1, FAM111A, SLIT3, BMP2, PLA1A, CCDC152, CFAP126, CD80, PFKP, NPTX1, SAMD9L, ZIC5, CAMK2N1, LRRN2, ARHGAP45, MMP19, NUPR1, OR2AK2, GBP4, SNCG, HSD17B14, GDF15, HOXA7, CIROP, ARSK, PIANP, KLHL31, KRTAP4-9, TMEM151B, SLC15A1, SFRP5, NELL2, HHIP, HS3ST6, NLRP4, RFTN2, GABRB3, BSN, S100G, CA4, TMEM92, FOXJ1, DAZL, PAK5, FFAR3, PGCKA1, NT5E, IQCH, KCNQ3, MPV17L, KDR, NEUROG1, SDK2, LMX1A, OLFML3, PDGFRB, CA5A, ROBO4, NHSL2, CWH43, GALNT16, SGPP2, ZNF827, SLCO2B1, TMSB4X, PLB1, DOK2, LRRC18, SLC7A7, RTN4RL1, VAT1L, C5orf52, CNTNAP2, EOMES, PCTP, CXCL14, GJB2, CARMIL3, CILP2, PMEPA1, PDLIM3, PGPEP1, ST8SIA2, RHOB, DUSP4, SLFN13, ECM2, NCF2, PKNOX2, EGFL6, CDX2, PPP1R3C, DMGDH, RYR3, MORC4, TPBGL, CRIPTO, LEMD1, TCF15, CALCR, RNF212B, LBP, TG, MROH6, RAPGEF3, PAX6, AQP5, CALU, DGKK, ABCC2, HCN1, NANOS3, SORD, GUCA1B, EFHC2, GABRB1, RARG, CCSER1, IGF2, LPAR5, STAB2, TRIB2, NOG, FAM107A, KDM5D, GDF5, GDF6, FOXI3, PROM1, BCAT2, LAMC2, C3orf80, SLC38A5, FAIM2, NEFL, GABARAPL2, SMIM45, AOAH, RNF39, USP9Y, MAGEL2, SUOX, DCC, TNFRSF13B, AVPI1, PBX1, FGFR2, DACT3, FLRT2, SRR, PLET1, EPHB1, CHIT1, MGAM, APELA, VSIG2, TGM3, C16orf54, LONRF3, TMEM252, ISLR, CDX4, ADGRL3, HS3ST3A1, HMGXB4, GXYLT2, GABRP, PRR5L, APOC1, ESRRB, MYLK3, PRSS38, FGF2, ZSWIM2, SPRY2, ASNS, GPR137C, SYK, ZFHX2, NECAB2, SCN3A, LEFTY1, RIPK2, AIM2, KRT19, INCA1, POLN, ARG2, RASGEF1B, DENND1C, TGFBI, NAALAD2, KLF4, SFRP1, MEP1B, IGSF21, GABRA4, GAS1, PTF1A, PREX2, CMAS, LRRC31, PITPNM3, SERPINB1, TMEM132C, FABP5, SLC2A3, NKX6-1, CCDC33, CIITA, ENO2, ITGB7, VAV1, TUBA3E, CAPNS1, GNG2, GPAT2, OR2T4, ANKMY1, TTC39C, TRPM2, ELF3, TMEM40, VGF, ITPKA, CFAP52, SH2D4B, DOCK10, SCN2B, C2orf76, GJB3, RAB38, NDRG1, PTMS, RNF112, SRXN1, ISLR2, DHTKD1, IZUMO1R, FGF7, AP1M2, DNAJC5G, GPR162, ANKRD22, IL33, FBXO47, IGDCC3, COXFA4L3, EPS8, TMEM231, PDLIM1, KRT23, MARVELD3, TNFRSF14, REC114, MYL11, PIWIL4, TENM1, UBTFL1, MIPOL1, PCDH17, CSN3, GADD45A, ABO, CFAP144, PTX3, KIRREL2, CPD, CCND2, DUOXA2, WDFY4, NRXN3, P4HA2, C2CD4B, ECHDC3, QTGAL, RFLNB, DPEP3, STOX1, FGF18, HS3ST4, PLCD4, HOXA3, ESM1, VWA3B, INMT, GRIFIN, CADPS, PMEL, ADCY8, RLN3, MEOX1, CIDEA, CXCL6, FIGNL1, HAPLN1, CREG1, SLCO4A1, TENM3, TRIM66, SDR39U1, JAM2, RAB17, PTPRCAP, PEMT, PRDM6, SEPTIN4, MANBA, TSHZ2, EMP1, SP110, CDKN1B, SRGAP3, A2M, HOXA9, EPHA4, PTPN20, PON2, HSPA4L, NTRK3, IGFBP5, LYRM7, GPRC5A, SFN, OSBP2, CTTNBP2, ATG16L2, MCF2, FAM151A, RNF130, CHRM3, SPEF1, LHPP, EID2B, HOXD9, PAPPA2, SOX2, IGFBP3, LPAR4, TBX2, ANO10, TMEM54, TEX13B, SLC6A6, CCDC42, KLHL13, KBTBD11, RASGRP3, AQP9, LOC728392, SLC29A1, GSTK1, TRPA1, RUNDC3A, TCF24, ACKR4, WNT9B, GSX1, CD46, CEACAM20, NR0B1, GBP2, ETV4, BTN1A1, BCAT1, FGF1, FGF4, PON3, NANOG, ADD2, CYP11A1, KIF19, B4GALNT2, CD9, SEMA5A, ESAM, SP5, DACH1, SVEP1, MYOCD, GOSR2, NEFH, SGK1, EPM2A, PGLYRP1, LOXL4, PCDHGA9, VEPH1, LSP1, FBXO48, ENPP3, CNGA3, SELENOP, PLCB1, CRACDL
